Gene lists read by software from the paper's tables and supplementary files (Rummagene). Names were converted to human gene symbols, whatever the organism studied; row order is not kept.

Genes (68): CXCL3, TCF3, INHBA, TEAD4, DKC1, MYBL2, CAD, SOX9, PYCR1, ENC1, GRIN2B, LRP8, CLDN2, GRB7, RPS2, OTX1, PAFAH1B3, CSE1L, MDFI, GRIN2D, MCM7, CCT4, MMP11, DNAH5, RNASEH2A, NOP56, KAT2A, EIF3B, BGN, ACAN, GTF2IRD1, NFE2L3, CXCL1, MYC, COL7A1, SLC7A5, AMPD2, RAN, CAPRIN1, PPA1, CCT3, TRAP1, CST1, CBFB, RBL1, DARS1, ECT2, SPTBN2, AHCY, TGFBI, ETV4, COL11A1, SIM2, CCND1, SLC29A1, WNT2, WNT7B, IRAK1, MMP7, CCT7, CDH3, SLC5A6, GDF15, COL10A1, CKS2, BYSL, RRP9, GNAI1
Column: JCMM-25-3622-s013.doc-0-Table_S2_The_early_diagnosis_signature_of_CRC_with_136_gene_pairs
Caption: pairs were identified as the early diagnosis signature for CRC (see Section 2, Table **S2**)  Table S2  Click here for additional data file

Genes (65): CAV1, KLC4, ANKRD44, ARHGAP35, ATP5PF, KRT24, FBLIM1, EXOC7, SQOR, EML1, ZG16, MRGPRF, SLC50A1, KRAS, CMA1, CHGA, VAMP2, PTPRH, HIGD1A, LRRC3B, RASGRP2, DHDDS, TMOD3, HYCC2, ADTRP, PYY, NCOA4, SYNM, CHMP3, MFAP4, VPS4B, TRAPPC12, PADI2, SYNPO, SMIM14, SLITRK3, LYST, ITGA8, ATP5MC3, ATP5F1A, IGSF10, WASL, FMN2, DLAT, DAO, FGF7, GON7, SUSD5, CHAT, TNFRSF1A, ITM2C, GOT1, TMEM238L, GPT, SMPD1, CAST, CLCA4, PDK2, SLC25A23, SLC51B, GCG, MRPL35, PPIC, OTOP2, CALM1
Column: JCMM-25-3622-s013.doc-0-Table_S2_The_early_diagnosis_signature_of_CRC_with_136_gene_pairs_1
Caption: pairs were identified as the early diagnosis signature for CRC (see Section 2, Table **S2**)  Table S2  Click here for additional data file

Genes (67): TGIF2, ZNF598, GRHL3, STRA6, SAPCD2, PLEKHN1, TMEM161A, RNF183, TOMM34, ESM1, FGFRL1, KLC3, PPM1H, RHPN1, TPX2, IQANK1, EXOSC5, TTYH3, KIF26B, FERMT1, SINHCAF, UBE2C, EHMT2, AJUBA, NOTUM, NUP43, ADAMTS6, PDRG1, CEMIP, SALL4, BOP1, TNFRSF12A, ANKRD13B, WDR75, TRMT1, OSBPL3, PRR7, VWA2, SFTA2, KRT80, CCDC78, MFSD12, GNAI1, ZC3HAV1L, CCT5, RCC2, SLCO4A1, FOXQ1, TRIB3, SACK1H, KLHL35, ADAMTS12, CDCA7, LARGE2, CYP2S1, CBX8, WDR62, DDN, BTBD16, ATP11A, CPNE7, IQGAP3, NOB1, CCNP, RNF43, CFAP92, NOX4
Column: JCMM-25-3622-s013.doc-0-Table_S2_The_early_diagnosis_signature_of_CRC_with_136_gene_pairs_2
Caption: pairs were identified as the early diagnosis signature for CRC (see Section 2, Table **S2**)  Table S2  Click here for additional data file

Genes (65): ASXL3, SLCO4C1, HTR3A, PKIB, TMIGD1, TMEM140, DNAJB4, GABARAP, CACNB1, HMCN1, PLCD1, UGDH, CAP2, TTLL6, CADM3, BEX4, MOB2, SIAE, TMBIM4, FAM13B, PDE3B, WSCD1, NPY2R, CNTNAP3, NEFH, LRRC4C, RETSAT, NRIP1, CD40LG, STBD1, SLC30A10, CPTP, DOCK10, PDE4DIP, TLCD2, GYPC, TEX11, MYOC, MINDY1, TCTA, STAB1, ZFYVE28, NCAM2, CHP2, PNOC, PIK3C3, ACHE, IGFBP6, FCHO2, MAGEE2, KCNE2, PLAC8, SLC9A1, AGPAT1, CLDN23, GINM1, PHOX2B, TMEM171, RNF152, DMRTA1, GPR174, AHCYL2, STARD13, SPOCK3, TOM1L2
Column: JCMM-25-3622-s013.doc-0-Table_S2_The_early_diagnosis_signature_of_CRC_with_136_gene_pairs_3
Caption: pairs were identified as the early diagnosis signature for CRC (see Section 2, Table **S2**)  Table S2  Click here for additional data file

Paper: PMC8034468
